Paper: PMC10772457 (part 9 of 14)
Source: Rummagene, which extracts columns of genes from supplementary tables. Genes are given as human symbols even where the study used another organism, and not in the table's order.

Column: mmc7.xlsx-DEGs_-_IFN_stim_vs_unstim-DEG_-_2h_vs_0h_-_in_Monocytes_and_DCs
Genes (943): ABCC3, ABCE1, ABCF1, ABHD2, ACOD1, ACOT9, ACOX1, ACSL1, ACTG1, ADAM17, ADAR, ADM, ADO, ADORA2A, ADPRS, AFF1, AHR, AIDA, AIM2, AKIRIN2, ALAS1, ANKFY1, ANKRD11, ANKRD12, ANKRD22, ANP32A, ANP32B, ANTXR2, ANXA2R, AP5B1, APBB1IP, APOBEC3A, APOBEC3G, APOL1, APOL2, APOL3, APOL6, APPL1, APRT, ARAP2, ARF5, ARGLU1, ARHGAP25, ARHGDIB, ARHGEF2, ARHGEF3, ARID3A, ARID4A, ARID4B, ARID5A, ARID5B, ARL5B, ARL6IP5, ARRB1, ASCL2, ASH1L, ATF3, ATF5, ATG3, ATP10A, ATP13A3, ATP2B1, ATP5IF1, ATP5MC1, ATP5MC3, ATP5MG, ATXN7, AZI2, B3GNT2, B4GALT5, BAG1, BARD1, BATF3, BAZ1A, BBX, BCL11B, BCL2A1, BCL2L14, BCL3, BHLHE40, BHLHE41, BID, BLTP1, BLVRA, BLVRB, BLZF1, BMPR2, BRCA2, BST2, BTG1, BTG2, C19orf53, C1GALT1, C1orf122, C1orf162, C1orf56, C21orf91, C3AR1, C3orf38, C5AR1, C6orf62, CACYBP, CALHM6, CALM1, CALR, CAPZA2, CARD16, CASP1, CASP10, CASP3, CASP4, CASP7, CASP8, CAST, CBR1, CCL1, CCL2, CCL3, CCL3L1, CCL7, CCL8, CCNL1, CCR7, CCT3, CCT6A, CD164, CD274, CD2AP, CD300LF, CD36, CD38, CD3G, CD40, CD47, CD48, CD52, CD69, CDC42SE1, CDC73, CDK17, CDK2AP2, CEBPA, CEBPB, CEP170, CFB, CFLAR, CGAS, CHCHD10, CHMP5, CHST12, CIITA, CITED2, CKAP4, CKLF, CLEC2B, CLIC1, CLTA, CMC2, CMPK2, CMTR1, CNBP, CNDP2, CNN2, CNP, COMMD6, CORO1A, COX14, COXFA4, CPEB2, CPM, CREBRF, CREM, CRIP1, CSF2RB, CSRNP1, CSTB, CTNNBL1, CTSL, CXCL1, CXCL10, CXCL11, CXCL3, CXCL8, CXCL9, CXCR4, CXXC5, CYB561A3, CYBC1, CYP1B1, CYTH4, DAB2, DAPP1, DBF4, DBI, DCK, DDT, DDX17, DDX18, DDX24, DDX3X, DDX60, DDX60L, DEK, DENND1B, DENND5A, DHX15, DHX58, DMXL1, DNAJA1, DNAJC13, DNAJC15, DNMT1, DOCK8, DOK2, DOK3, DRAM1, DRAP1, DTX3L, DUSP10, DUSP5, DUSP6, DYNLL1, DYNLT1, EDEM1, EDN1, EEF1B2, EEF1G, EFHD2, EFR3A, EGR2, EHD1, EHD4, EIF2AK2, EIF4A1, EIF4E3, ELF1, EMP1, EMP3, ENDOD1, ENPP2, EPSTI1, ERAP2, EREG, ETNK1, ETS1, ETV6, ETV7, EVI2A, EVI2B, EVL, EXOC6, EXOSC9, FAM111A, FAM135A, FAM177A1, FAM20C, FAM241A, FAM89B, FAS, FAU, FBXO6, FBXO7, FCGR1A, FERMT3, FFAR2, FGD2, FGD4, FGL2, FKBP2, FKBP4, FMNL1, FMNL3, FMR1, FOS, FPR3, FTH1, FTL, FUT4, FYTTD1, G3BP1, GABARAP, GADD45B, GAPT, GBP1, GBP2, GBP3, GBP4, GBP5, GCA, GCH1, GCNT1, GCNT2, GIMAP4, GIMAP7, GK, GLRX, GLUL, GMPR, GNA13, GNB4, GNG10, GNPDA1, GOLGA4, GPBP1, GPCPD1, GPD2, GPR155, GPR180, GPR65, GPSM3, GRK2, GTF2B, GTPBP1, H1-10, H2AC19, H2AZ1, H3-3B, HAPLN3, HCST, HDGF, HEG1, HELB, HELZ2, HERC5, HERC6, HERPUD1, HERPUD2, HES4, HESX1, HEXD, HIF1A, HINT1, HIVEP2, HLA-DMB, HLA-E, HMGB2, HNRNPAB, HNRNPU, HSH2D, HSP90AA1, HSP90AB1, HSPA5, HSPA9, HSPB1, HSPD1, HSPE1, HSPH1, HVCN1, ICAM1, ID2, IDO1, IER2, IER3, IER5, IFI16, IFI27, IFI35, IFI44, IFI44L, IFI6, IFIH1, IFIT1, IFIT2, IFIT3, IFIT5, IFITM1, IFITM2, IFITM3, IFNGR1, IFNGR2, IKZF1, IL10RA, IL15, IL15RA, IL16, IL1A, IL1B, IL1RN, IL27, IL27RA, IL4I1, IL6, IMP3, INHBA, INPP4A, INSIG1, IPCEF1, IRAK3, IRF1, IRF2, IRF2BP2, IRF7, IRF8, IRF9, ISCA1, ISCU, ISG15, ISG20, ITPRIPL2, JAK2, JAML, JMJD1C, JUP, KARS1, KCNK6, KCNN4, KDM6B, KDM7A, KIAA0040, KLF2, KLF6, KMT2A, KPNB1, LACTB, LAG3, LAMP3, LAMTOR1, LAP3, LASP1, LAT2, LBH, LCK, LDHB, LGALS1, LGALS3, LGALS9, LILRA5, LILRB1, LILRB4, LIMD2, LIMS1, LMNA, LMNB1, LMO2, LMO4, LNPEP, LPIN2, LRRC25, LRRK2, LSM6, LSP1, LST1, LTB, LY6E, LYN, MACF1, MAFB, MAML2, MANF, MAP3K2, MASTL, MAT2B, MAZ, MBD4, MBNL1, MBP, MCL1, MCMBP, MCOLN1, MCOLN2, MCRIP2, MEF2A, METRNL, MFN1, MGLL, MIA3, MICOS10, MIER1, MKNK2, MLKL, MNDA, MOB3A, MORC3, MOV10, MPHOSPH8, MRPL17, MRPL18, MRPL32, MRPL34, MRPL41, MRPL51, MRPL57, MRPS34, MRPS6, MSL3, MT-ND4L, MT1E, MT2A, MTF1, MTMR6, MX1, MX2, MYCBP2, MYD88, MYL12A, MYO1F, MYOF, N4BP1, NABP1, NACA, NADK, NAMPT, NASP, NBN, NCEH1, NCF1, NCF2, NCOA3, NCOA7, NCOR2, NDUFA6, NDUFA9, NDUFB10, NDUFS8, NECTIN2, NEK6, NEXN, NFE2L3, NFIC, NFKBIA, NHLRC3, NIFK, NMI, NOP10, NPM1, NR4A3, NRIP1, NSD1, NT5C3A, NUB1, NUCKS1, NUDCD1, OAS1, OAS2, OAS3, OASL, ODF2L, OGFR, OGFRL1, OPTN, ORAI1, OSBPL11, OST4, OTUD4, P2RY6, PA2G4, PALM2AKAP2, PANK2, PARP10, PARP11, PARP12, PARP14, PARP4, PARP8, PARP9, PATL1, PCGF5, PFKFB3, PFN1, PGAP1, PGP, PHACTR2, PHACTR4, PHF11, PHF20, PHF20L1, PI4K2B, PIK3AP1, PIM1, PIM3, PKN2, PLA2G7, PLAUR, PLEK, PLIN2, PLSCR1, PMAIP1, PML, PNISR, PNN, PNPT1, POLD4, POLR2J3, POU2F2, PPA1, PPIF, PPM1G, PPM1K, PPP1R14B, PPP1R9B, PPP2R2A, PRDX1, PSIP1, PSMA2, PSMA4, PSMA7, PSMB8, PSMB9, PTAFR, PTEN, PTGES3, PTK2B, PTP4A2, PTPN12, PTPN2, PTPRA, RAB11FIP1, RAB29, RAB32, RAB3GAP1, RAB8B, RABGAP1L, RAC2, RACK1, RALBP1, RALGDS, RAN, RANBP2, RAPGEF1, RAPGEF2, RASGEF1B, RASGRP3, RASSF2, RASSF5, RB1, RBBP6, RBCK1, RBM43, RBMS1, RDX, REL, RERE, REST, RGCC, RGL1, RGS1, RGS10, RHBDD2, RHOF, RHOG, RHOQ, RHOU, RICTOR, RIF1, RIGI, RILPL2, RIN2, RIPK1, RIPK2, RIPOR2, RNF114, RNF138, RNF149, RNF19A, RNF19B, RNF213, RNF217, RNF24, RNF7, RPL10, RPL12, RPL13, RPL13A, RPL14, RPL17, RPL18, RPL18A, RPL19, RPL21, RPL22, RPL23, RPL23A, RPL26, RPL27, RPL29, RPL3, RPL30, RPL32, RPL34, RPL41, RPL7A, RPL8, RPLP0, RPLP2, RPS10, RPS11, RPS12, RPS13, RPS14, RPS15, RPS15A, RPS18, RPS19, RPS19BP1, RPS23, RPS25, RPS26, RPS27A, RPS27L, RPS3, RPS3A, RPS4X, RPS5, RPS6, RPS6KA1, RPS6KA5, RPS8, RPSA, RRBP1, RSAD2, RSBN1L, RSL1D1, RTCB, RTP4, RUBCN, RUMY1, RUNX3, RXRA, SAMD4A, SAMD9, SAMD9L, SAMHD1, SASH1, SAT1, SAV1, SCARB2, SCIMP, SCLT1, SDC4, SDF2L1, SEC14L1, SEC61B, SECTM1, SELENOH, SEMA4A, SEMA4D, SEMA6B, SEPHS2, SEPTIN9, SERINC5, SERP1, SERPINB1, SERPINB9, SERPING1, SET, SETX, SF1, SFT2D2, SGK1, SH3BP5, SH3GLB1, SHFL, SIGLEC1, SLAMF7, SLC16A3, SLC16A6, SLC1A5, SLC20A1, SLC25A28, SLC25A6, SLC27A3, SLC2A3, SLC30A1, SLC31A2, SLC38A1, SLC5A3, SLC7A11, SLC8A1, SLFN12, SLFN5, SMAP2, SMARCA5, SMCHD1, SNAP23, SNRPD3, SNU13, SNX10, SNX2, SNX6, SOCS1, SOCS3, SOS1, SP100, SP110, SP140, SP140L, SPATA13, SPATS2L, SPI1, SPN, SPPL2A, SPRED1, SPTLC2, SQOR, SQSTM1, SRGAP2, SRGAP2B, SRGAP2C, SRRM2, SRSF4, SRSF9, SSB, SSH2, SSU72, ST13, ST3GAL1, ST3GAL5, ST8SIA4, STAT1, STAT2, STAU1, STIMATE, STIP1, STK24, STOM, STX11, STX17, SUB1, SWAP70, SYK, TACC1, TAGLN2, TANK, TAOK3, TAP1, TARBP1, TASL, TBC1D2B, TBL1XR1, TCF4, TCF7, TDRD7, TENT4A, TENT4B, TENT5A, TFEC, TGFBR1, TGFBR2, TGM1, TIA1, TIPARP, TLK2, TLR4, TLR8, TMEM106A, TMEM123, TMEM126B, TMEM138, TMEM140, TMEM268, TMEM50A, TMEM70, TMX1, TNF, TNFAIP2, TNFAIP6, TNFRSF1B, TNFRSF4, TNFSF10, TNFSF13B, TNIP1, TNIP3, TNK2, TNKS2, TOP1, TOR1B, TRADD, TRAF3, TRAF3IP3, TRAFD1, TRANK1, TRAPPC5, TRIB2, TRIM14, TRIM21, TRIM22, TRIM25, TRIM26, TRIM34, TRIM38, TRIM5, TRIM56, TTC3, TTC39B, TUBA1C, TUBA4A, TUBB, TUBB4B, TWF2, TXNDC17, UBAC1, UBE2I, UBE2L6, UBE2S, UBE2Z, UBP1, UCP2, UGCG, UNC93B1, UQCR10, UQCRH, USP15, USP18, USP25, USP3, USP6NL, VAMP2, VAMP5, VAPA, VASP, VCPIP1, VMP1, WARS1, WASHC4, WDFY1, WIPF1, WSB1, XAF1, XIAP, XRN1, YBX1, YEATS2, YPEL3, YWHAG, ZBED11, ZBP1, ZBTB1, ZBTB7A, ZC3HAV1, ZCCHC2, ZEB2, ZFP36, ZFP36L1, ZFP36L2, ZFYVE16, ZMIZ1, ZNF106, ZNF107, ZNF618, ZNFX1, ZNG1A, ZNG1B, ZNG1E

Column: mmc7.xlsx-DEGs_-_IFN_stim_vs_unstim-DEG_-_4h_vs_0h_-_in_Monocytes_and_DCs
Genes (1073): ABCC3, ABCE1, ABHD2, ABRACL, ACOT9, ACOX1, ACP5, ACSL1, ADAM10, ADAR, ADK, ADPRS, AFF1, AGPAT5, AHR, AIDA, AIM2, AKAP13, AKAP7, AKAP9, ALAS1, ALCAM, ALDH2, ALKBH7, ALOX5AP, ANKFY1, ANKHD1, ANKRD11, ANKRD12, ANP32B, ANTXR2, ANXA2R, AP2S1, APBB1IP, APLP2, APOBEC3A, APOBEC3B, APOBEC3C, APOBEC3G, APOL1, APOL2, APOL3, APOL6, APPL1, APRT, ARHGAP10, ARHGAP18, ARHGAP25, ARHGAP27, ARHGDIB, ARHGEF3, ARID5A, ARL6IP1, ARL6IP5, ARPC1B, ARPC4, ASAP1, ASCL2, ATF3, ATF5, ATP10A, ATP13A3, ATP1B3, ATP2B1, ATP5F1B, ATP5F1D, ATP5IF1, ATP5MC1, ATP5MC2, ATP5MC3, ATP5MG, ATP5PB, ATP5PF, ATP6AP2, ATP6V0A1, ATP6V0B, ATP6V0E1, ATP6V1C1, ATP6V1D, ATP6V1F, ATP6V1H, ATXN1, AZI2, B3GNT2, BAG1, BARD1, BATF3, BAX, BAZ1A, BBX, BCL11A, BCL2A1, BCL2L11, BCL2L14, BCL3, BHLHE41, BID, BIRC6, BLOC1S6, BLTP1, BLVRA, BLVRB, BLZF1, BMPR2, BOD1L1, BRCA2, BRK1, BST2, BTG2, C17orf67, C19orf53, C1GALT1, C1orf122, C1orf162, C5AR1, C6orf62, CA2, CAB39, CALHM6, CALU, CAMK1, CANX, CAPZB, CARD16, CASP1, CASP10, CASP3, CASP4, CASP7, CASP8, CAST, CBR1, CCDC47, CCDC88A, CCL13, CCL2, CCL24, CCL3, CCL4, CCL7, CCL8, CCR1, CCR7, CCT3, CCT6A, CD14, CD164, CD2AP, CD300LF, CD36, CD38, CD40, CD44, CD47, CD48, CD52, CD63, CD69, CD74, CD82, CD9, CDA, CDC73, CDK2AP2, CEBPA, CEBPB, CEBPD, CEP170, CFB, CFLAR, CGAS, CHCHD10, CHD4, CHMP5, CHST12, CHST2, CIB1, CIITA, CIRSR, CKAP4, CKLF, CLEC2B, CLEC4A, CLEC5A, CLEC7A, CLIC1, CLTA, CLTB, CLTC, CMC2, CMIP, CMKLR1, CMPK2, CMTR1, CNDP2, CNP, COLGALT1, CORO1A, COTL1, COX14, COX8A, COXFA4, CPEB2, CPEB4, CPM, CREBRF, CREM, CRIP1, CSF1R, CSF2RB, CSRNP1, CSTB, CTNNBL1, CTSC, CTSH, CXCL1, CXCL10, CXCL11, CXCL16, CXCL3, CXCL8, CXCL9, CYBA, CYBB, CYCS, CYP1B1, CYP27A1, CYP51A1, CYTH1, DAB2, DAD1, DBI, DCK, DCPH1, DDX17, DDX18, DDX3X, DDX46, DDX60, DDX60L, DECR1, DEK, DENND1B, DENND5A, DHX58, DICER1, DIP2B, DMXL1, DNAJA1, DNAJC10, DNAJC13, DNAJC15, DNAJC3, DNMT1, DOCK8, DOP1A, DRAM1, DRAP1, DTX3L, DYNLL1, DYNLT1, ECE1, EFHD2, EGR2, EHD1, EHD4, EID1, EIF1, EIF2AK2, EIF2S3, EIF3K, EIF4E3, EIF4EBP1, EIF4G2, ELF1, EML4, EMP1, ENDOD1, ENG, ENO1, ENPP2, ENTPD1, EPB41L3, EPRS1, EPSTI1, ERAP2, ETV7, EVI2A, EVI2B, EVL, EXOC3L1, EXOC6, EXOSC9, F3, FAM111A, FAM177A1, FAM241A, FAM89B, FAR2, FAS, FBP1, FBXL5, FBXO6, FBXO7, FCN1, FERMT3, FFAR2, FGD2, FGL2, FLNA, FMNL3, FMR1, FOS, FTH1, FTL, FUT4, FYTTD1, G3BP1, GABARAP, GABARAPL2, GALM, GAPDH, GAPT, GBP1, GBP2, GBP3, GBP4, GCH1, GCNT1, GGA1, GIMAP4, GIMAP7, GLA, GLIPR1, GLRX, GLUL, GMPR, GNA12, GNAQ, GNB4, GNG5, GNPDA1, GPAT3, GPBP1, GPCPD1, GPD2, GPR155, GPR180, GPR65, GPR68, GPSM3, GRAMD1A, GRK6, GSDMD, GSN, GTF2A2, GTF3C6, GTPBP1, GUK1, H1-10, H2AZ1, H2AZ2, H3-3A, H3-3B, HAPLN3, HCST, HDGF, HDLBP, HEG1, HELB, HELZ2, HERC5, HERC6, HERPUD1, HERPUD2, HES4, HESX1, HEXD, HIF1A, HINT1, HIP1, HLA-DMA, HLA-DMB, HLA-DPA1, HLA-DPB1, HLA-DQA1, HLA-DQB1, HLA-DRA, HLA-DRB1, HLA-DRB5, HLA-E, HLA-F, HMG20B, HMGN1, HMGN2, HMOX1, HNMT, HNRNPC, HNRNPU, HOOK3, HP1BP3, HSH2D, HSP90B1, HSPA1A, HSPA1B, HSPA5, HSPA8, HSPA9, HSPE1, ICAM1, ICAM2, IDH2, IDO1, IER2, IER3, IFI16, IFI27, IFI35, IFI44, IFI44L, IFI6, IFIH1, IFIT1, IFIT2, IFIT3, IFIT5, IFITM1, IFITM2, IFITM3, IFNAR1, IFNG, IFNGR1, IFNGR2, IGFBP4, IL13RA1, IL15RA, IL1A, IL1B, IL1RN, IL27, IL27RA, IL4I1, IL6ST, IL7R, INHBA, IPCEF1, IRAK3, IRF1, IRF2, IRF7, IRF9, ISCA1, ISCU, ISG15, ISG20, ITGAM, ITGAX, ITGB2, ITM2B, ITPRIPL2, JADE2, JAK2, JAML, JTB, JUP, KARS1, KCNAB2, KCNJ2, KCTD12, KDM6B, KIAA0040, KLF6, KMT2C, KPNB1, KYNU, LAG3, LAGE3, LAMP3, LAMTOR1, LAMTOR4, LAP3, LARS1, LASP1, LAT2, LCP1, LGALS2, LGALS3BP, LGALS9, LILRA5, LILRB1, LILRB4, LIMK1, LIMK2, LIMS1, LMNA, LMNB1, LMO2, LMO4, LNPEP, LPIN2, LPXN, LRRC25, LRRFIP1, LRRK2, LSM6, LSP1, LST1, LTA4H, LY6E, LYN, LYSMD2, LYST, LYZ, M6PR, MACF1, MACROH2A1, MAFB, MAFF, MAML2, MAP1LC3B, MAP3K2, MAP3K20, MASTL, MBNL1, MCEMP1, MCL1, MCOLN1, MCOLN2, MCRIP2, MCUB, MDFIC, MDH1, MEF2A, METRNL, METTL9, MGST1, MIA3, MICOS10, MIER1, MITF, MKRN1, MLKL, MMP9, MNDA, MOB3B, MOV10, MPHOSPH6, MPHOSPH8, MRC1, MRPL17, MRPL32, MRPL34, MRPL41, MRPL51, MRPL52, MRPL57, MRPS6, MSANTD3, MSL3, MSN, MT1E, MT1M, MT2A, MTDH, MTF1, MTG1, MX1, MX2, MYCBP2, MYD88, MYH9, MYL12A, MYO1F, MYOF, N4BP1, NACA, NADK, NAGK, NAMPT, NAPA, NARS1, NASP, NBN, NCF1, NCF2, NCKAP1L, NCOA2, NCOA4, NCOA7, NCOR2, NDRG2, NDUFA13, NDUFA6, NDUFA9, NDUFAB1, NDUFB10, NDUFB9, NDUFS5, NDUFS6, NDUFS8, NDUFV2, NEK6, NEMF, NEURL3, NEXN, NFE2L3, NIBAN2, NIN, NINJ1, NME1, NME3, NMI, NOP10, NPC2, NPM1, NRP1, NRP2, NSD1, NT5C3A, NUB1, NUMB, NUPR1, OAS1, OAS2, OAS3, OASL, OAZ1, OAZ2, ODF2L, OGFR, OLR1, OPTN, OSBPL1A, OSBPL8, OSBPL9, OSTC, P2RY13, P2RY6, PALM2AKAP2, PARK7, PARP10, PARP11, PARP12, PARP14, PARP4, PARP8, PARP9, PCGF5, PCMT1, PDCD6, PDE4DIP, PDGFRL, PDLIM7, PEA15, PFDN5, PFKFB3, PFN1, PGAP1, PGP, PHACTR2, PHACTR4, PHF11, PHF20L1, PI4K2B, PIK3AP1, PIM1, PIM2, PIM3, PJA2, PKM, PLA2G7, PLAAT4, PLAC8, PLAUR, PLCG2, PLEKHO1, PLSCR1, PLXDC2, PLXNB2, PLXND1, PMAIP1, PML, PNISR, PNPLA6, PNPLA8, PNPT1, PNRC1, POLD4, POLR2J3, POR, POU2F2, PPA1, PPFIA1, PPIB, PPIP5K2, PPM1G, PPM1K, PPP1CB, PPP1R14B, PPP2R2A, PPT1, PRDX1, PRDX5, PRF1, PRKAR1A, PRKCB, PRKDC, PRPF8, PRR5, PSENEN, PSMA2, PSMA4, PSMA7, PSMB10, PSMB8, PSMB9, PSMD1, PSME1, PTAFR, PTEN, PTGER2, PTK2B, PTMS, PTP4A2, PTPN12, PTPRA, PXK, QPCT, RAB11FIP1, RAB29, RAB32, RAB8A, RAB8B, RABGAP1L, RAC2, RALB, RALBP1, RANBP2, RAP1B, RAPGEF1, RASAL2, RASGEF1B, RASGRP3, RASSF2, RB1, RBBP6, RBCK1, RBM25, RBM43, RBMS1, RBPJ, REL, REST, REX1BD, RGCC, RGL1, RGS1, RHBDD2, RHOQ, RICTOR, RIGI, RIN2, RIPOR2, RNASEK, RNF114, RNF130, RNF149, RNF181, RNF19A, RNF19B, RNF213, RNF7, RPAP3, RPL23, RPL28, RPL36, RPL37, RPL7, RPS19BP1, RPS21, RPS27, RPS27L, RPS29, RPS6KA1, RPS6KA3, RPS6KA5, RRAGC, RRBP1, RSAD2, RSBN1L, RSU1, RTCB, RTN3, RTN4, RTP4, RUBCN, RUMY1, RUNX1, RUNX3, RXRA, S100A10, S100A4, SAMD4A, SAMD9, SAMD9L, SAMHD1, SAP18, SAT1, SATB1, SBNO1, SCARB2, SCIMP, SCLT1, SCO2, SDC2, SDC4, SDF2L1, SEC22B, SEC61B, SECTM1, SEL1L, SELENOH, SELENOO, SELENOT, SELL, SELPLG, SEMA4A, SEMA6B, SEPHS2, SEPTIN9, SERINC5, SERP1, SERPINB1, SERPINB9, SERPING1, SET, SETX, SFT2D2, SGK1, SH3BGRL3, SH3BP5, SH3GLB1, SHFL, SIDT2, SIGLEC1, SIGLEC10, SIGLEC14, SIVA1, SKAP2, SKIL, SLAMF7, SLAMF8, SLC11A1, SLC16A3, SLC16A6, SLC1A5, SLC20A1, SLC25A11, SLC25A24, SLC25A28, SLC25A3, SLC25A40, SLC25A6, SLC27A3, SLC2A3, SLC31A2, SLC38A5, SLC3A2, SLC41A2, SLC43A2, SLC43A3, SLC4A7, SLC5A3, SLC7A11, SLC8A1, SLFN12, SLFN12L, SLFN5, SMARCA5, SMCHD1, SMCO4, SMU1, SNAP23, SNTB1, SNX10, SNX2, SNX6, SOCS1, SOCS3, SOD2, SORL1, SOS1, SP100, SP110, SP140, SP140L, SPATA13, SPATS2L, SPCS1, SPI1, SPN, SPPL2A, SPRED1, SPTLC2, SQOR, SQSTM1, SRGAP2, SRGAP2B, SRGAP2C, SRSF4, SRSF9, SSB, SSR2, SSU72, ST13, ST3GAL5, STAT1, STAT2, STEAP4, STIMATE, STK24, STMP1, STOM, STX17, SUB1, SUCNR1, SUMO2, SUMO3, SWAP70, SYK, SYNE2, TACC1, TAGLN2, TALDO1, TANK, TAOK3, TAP1, TAP2, TARBP1, TASL, TBC1D1, TBC1D2B, TBC1D9, TBL1XR1, TCF7, TDRD7, TENT4A, TENT5A, TFEC, TGFBR1, TGFBR2, TGM1, TGOLN2, THBS1, TIA1, TIFA, TIMM13, TIMP1, TKT, TLE5, TLK1, TLK2, TMED10, TMEM123, TMEM126B, TMEM140, TMEM14B, TMEM14C, TMEM160, TMEM165, TMEM167A, TMEM208, TMEM268, TMEM50A, TMEM70, TMX1, TNFAIP2, TNFAIP6, TNFRSF1B, TNFRSF4, TNFSF10, TNFSF13B, TNIP1, TNIP3, TNK2, TOMM22, TOMM6, TOP1, TOP2B, TOR1B, TPI1, TRADD, TRAFD1, TRANK1, TRAPPC5, TRIM14, TRIM21, TRIM22, TRIM25, TRIM26, TRIM34, TRIM38, TRIM5, TRIM56, TRIP11, TSPO, TTC3, TTYH3, TUBA4A, TUBB, TUBB2A, TWF2, TXN, TXNDC17, TXNL1, TXNRD1, TYMP, UBA7, UBAC1, UBC, UBE2F, UBE2L6, UBE2M, UBE2S, UBE2W, UBXN4, UCP2, UGCG, UNC93B1, UQCR10, UQCRH, USF2, USP15, USP18, USP25, USP3, UTRN, VAMP5, VAMP8, VAPA, VASP, VAV1, VDAC2, VIM, VMP1, VPS35, WARS1, WAS, WASHC4, WDFY1, WIPF1, WTAP, XAF1, XRN1, YBX1, YPEL3, YWHAH, ZBED11, ZBP1, ZC3HAV1, ZCCHC2, ZFP36, ZFYVE16, ZMIZ1, ZMYND8, ZNF106, ZNF618, ZNF638, ZNFX1, ZNG1A, ZNG1B, ZNG1E, ZNHIT1

Column: mmc7.xlsx-DEGs_-_IFN_stim_vs_unstim-DEG_-_8h_vs_0h_-_in_Monocytes_and_DCs
Genes (1330): AAK1, ABCC3, ABCD1, ABCE1, ABHD12, ABHD2, ABI1, ABL2, ACAA2, ACOD1, ACOT9, ACOX1, ACSL1, ACTB, ACTG1, ACTN1, ACTR2, ACTR3, ADA, ADA2, ADAM10, ADAMDEC1, ADAP2, ADAR, ADCY7, ADGRE1, ADGRE2, ADI1, ADK, ADM, ADPRS, AFF1, AGO2, AGRN, AHCYL1, AHNAK, AHR, AIDA, AIM2, AK2, AKAP7, AKT1S1, ALCAM, ALDH2, ALKBH7, ALOX5AP, ANAPC11, ANKFY1, ANKRD22, ANP32B, ANP32E, ANTXR2, ANXA1, ANXA4, AOAH, AP2S1, AP5B1, APBB1IP, APLP2, APOBEC3A, APOBEC3B, APOBEC3G, APOL1, APOL2, APOL3, APOL6, APRT, ARHGAP18, ARHGAP25, ARHGAP27, ARHGDIB, ARHGEF11, ARHGEF3, ARID1B, ARID4B, ARID5A, ARL4A, ARL5B, ARL6IP1, ARL6IP4, ARL6IP5, ARNT2, ARPC3, ARRDC4, ASAP1, ASCL2, ATF3, ATF5, ATG3, ATOX1, ATP10A, ATP13A1, ATP13A3, ATP1B3, ATP2B1, ATP5F1A, ATP5F1B, ATP5F1D, ATP5IF1, ATP5MC1, ATP5MC2, ATP5MC3, ATP5MF, ATP5MG, ATP5MJ, ATP5MK, ATP5PB, ATP5PD, ATP5PF, ATP5PO, ATP6AP1, ATP6AP2, ATP6V0B, ATP6V1A, ATP6V1F, ATP6V1H, ATXN1, AURKAIP1, AZI2, B3GNT2, B4GALT5, BAG1, BARD1, BATF2, BATF3, BAZ1A, BAZ2B, BCL2, BHLHE41, BID, BLOC1S6, BLTP1, BLVRA, BLZF1, BMPR2, BRD2, BRK1, BRWD1, BST2, BTF3, BTF3L4, BTG2, BZW1, C12orf57, C17orf67, C18orf32, C19orf53, C1GALT1, C1QBP, C1orf122, C1orf162, C1orf54, C1orf56, C2, C3, C3AR1, C5AR1, CA2, CAB39, CALHM6, CALM1, CALM2, CALR, CALU, CAMK1, CANX, CAPG, CAPN2, CARD16, CASP1, CASP10, CASP3, CASP4, CAST, CBR1, CCDC167, CCDC47, CCDC85B, CCDC88A, CCL1, CCL13, CCL18, CCL2, CCL24, CCL3, CCL3L1, CCL4, CCL4L2, CCL5, CCL7, CCL8, CCNI, CCR1, CCR5, CCRL2, CCT3, CD163, CD164, CD1E, CD274, CD2AP, CD36, CD38, CD4, CD44, CD47, CD48, CD52, CD68, CD74, CD80, CD84, CD86, CD9, CDA, CDC37, CDC42, CDC73, CDK13, CDK5RAP2, CDKN2D, CEBPA, CEBPB, CEBPD, CEP135, CFB, CFL1, CFLAR, CGAS, CH25H, CHCHD1, CHCHD10, CHCHD2, CHMP5, CHST12, CIB1, CIITA, CIRSR, CITED2, CKAP4, CKLF, CLEC4A, CLEC4E, CLEC5A, CLIC1, CLINT1, CLTB, CLTC, CMKLR1, CMPK2, CMTM6, CMTR1, CNDP2, CNIH1, CNOT6L, CNP, CNPY2, COLGALT1, COMMD3, COMMD6, COTL1, COX4I1, COX6A1, COX6B1, COX6C, COX7A2, COX7A2L, COX7B, COX7C, COX8A, COXFA4, COXFA4L3, CPD, CPEB2, CPEB4, CPM, CREBRF, CREG1, CRIP1, CSF2RB, CSNK1G2, CSRNP1, CSTA, CTNNBL1, CTNND1, CTSB, CTSC, CTSD, CTSH, CTSL, CTSZ, CXCL10, CXCL11, CXCL16, CXCL8, CXCL9, CXCR4, CXXC5, CYBA, CYBB, CYBC1, CYCS, CYP1B1, CYP27A1, CYP51A1, CYTH1, DAB2, DAD1, DBI, DCK, DDX17, DDX18, DDX3X, DDX46, DDX60, DDX60L, DEK, DENND1B, DENND2D, DGKH, DHRSX, DHX58, DIAPH2, DIP2B, DMXL1, DMXL2, DNAJA1, DNAJC10, DNAJC3, DNAJC8, DOCK5, DOCK8, DOP1A, DPYD, DRAM1, DRAP1, DSE, DSTN, DTX3L, DUSP5, DYNLL1, DYNLT1, DYRK2, ECHDC1, EDF1, EEF1A1, EEF1B2, EEF1D, EEF1G, EGR2, EHD1, EHD4, EIF1, EIF2A, EIF2AK2, EIF2S3, EIF3E, EIF3F, EIF3K, EIF3M, EIF4B, EIF4EBP1, EIF4G2, ELF1, ELOB, EMP1, ENDOD1, ENG, ENO1, ENPP2, ENSA, ENTPD1, EPRS1, EPSTI1, ERAP2, ERH, ETV7, EVA1B, EVI2A, EVI2B, EXOC3L1, EXOC6, FABP5, FAM107B, FAM120A, FAM162A, FAM177A1, FAS, FAU, FBP1, FBXL5, FBXO6, FBXO7, FCGR3A, FCN1, FDPS, FFAR2, FGD2, FGL2, FIS1, FKBP1A, FKBP5, FLNA, FLOT1, FMNL3, FOS, FOXN3, FPR1, FPR3, FTH1, FUT4, GABARAP, GABARAPL2, GADD45B, GALM, GAPDH, GAPT, GBP1, GBP4, GBP5, GCH1, GCNT1, GDI2, GGT5, GIMAP4, GLA, GLIPR1, GLRX5, GLTP, GLUL, GM2A, GMFG, GMPR, GNAQ, GNB4, GNG10, GOLGA4, GOLIM4, GPAT3, GPBP1, GPCPD1, GPD2, GPR65, GPR68, GRINA, GRN, GSDMD, GSN, GTF2A2, GTF2H5, GTF3A, GTF3C6, GTPBP1, GTPBP2, GUK1, H1-10, H2AC6, H2AZ1, H2AZ2, H3-3A, H3-3B, H4C3, HACD4, HADHA, HBEGF, HCAR2, HCLS1, HCST, HDGF, HEG1, HELB, HELZ2, HERC5, HERC6, HERPUD1, HES4, HESX1, HEXD, HIGD2A, HINT1, HIP1, HK2, HLA-A, HLA-B, HLA-DMA, HLA-DMB, HLA-DPA1, HLA-DPB1, HLA-DQA1, HLA-DQB1, HLA-DRA, HLA-DRB1, HLA-DRB5, HLA-E, HLA-F, HMG20B, HMGB1, HMGN1, HNRNPA1, HNRNPA3, HNRNPC, HNRNPH1, HNRNPU, HOOK3, HP1BP3, HPSE, HSD17B4, HSH2D, HSP90AA1, HSP90B1, HSPA1A, HSPA1B, HSPA5, HSPA8, HSPB1, IDH2, IDO1, IDO2, IER3, IFI16, IFI27, IFI30, IFI35, IFI44, IFI44L, IFI6, IFIH1, IFIT1, IFIT2, IFIT3, IFIT5, IFITM1, IFITM2, IFITM3, IFNGR1, IGF2R, IGFBP4, IGFLR1, IKBKE, IL13RA1, IL15RA, IL1A, IL1B, IL1RN, IL27, IL27RA, IL2RG, IL4I1, IL6, IL7R, INHBA, INPP5D, IQGAP2, IRAK3, IRF2, IRF5, IRF7, IRF9, ISCA1, ISCU, ISG15, ISG20, ITGAM, ITGAX, ITGB1, ITGB2, ITM2B, JADE2, JAK2, JAML, JTB, JUP, KARS1, KCNN4, KDELR2, KDM6B, KIAA0040, KLF13, KLF6, KMT2A, KPNB1, KYNU, LACC1, LACTB, LAG3, LAGE3, LAIR1, LAMP1, LAMTOR1, LAMTOR4, LAMTOR5, LAP3, LARS1, LASP1, LCP1, LCP2, LGALS2, LGALS3BP, LGALS9, LGMN, LILRA5, LILRA6, LILRB1, LILRB2, LILRB3, LILRB4, LIMK1, LIMS1, LMNA, LMNB1, LMO2, LPGAT1, LPIN2, LPP, LRRC25, LRRC8C, LRRFIP1, LRRK2, LSM3, LSM4, LSM5, LSM6, LSM7, LSP1, LSS, LST1, LTA4H, LY6E, LY96, LYN, LYPLA1, LYPLAL1, LYST, LYZ, MACF1, MAFB, MAML2, MANF, MAP3K2, MAP3K7CL, MARCKS, MARCKSL1, MASTL, MBD2, MCEMP1, MCL1, MCOLN2, MCUB, MDFIC, MDH1, MDM4, MED25, METTL26, MGAT1, MGAT4A, MGLL, MGST1, MGST3, MIA3, MICOS10, MICOS13, MIF, MIS18BP1, MLKL, MLLT6, MMADHC, MMP14, MNDA, MORF4L1, MOV10, MPEG1, MRC1, MRPL13, MRPL17, MRPL34, MRPL41, MRPL51, MRPL52, MRPL57, MRPS15, MRPS24, MRPS6, MS4A6A, MSANTD3, MSC, MSL3, MT-ATP6, MT-CO2, MT-CO3, MT-CYB, MT-ND2, MT-ND3, MT-ND4, MT2A, MTDH, MVP, MX1, MX2, MYCBP2, MYD88, MYH9, MYL12A, MYL6, MYOF, N4BP1, N4BP2L2, NAA20, NAA50, NACA, NADK, NAGK, NAMPT, NAP1L1, NAPA, NARS1, NASP, NBN, NCF1, NCF2, NCF4, NCKAP1L, NCOA2, NCOA7, NDRG2, NDUFA1, NDUFA10, NDUFA11, NDUFA13, NDUFA2, NDUFA5, NDUFA6, NDUFAB1, NDUFB1, NDUFB10, NDUFB11, NDUFB5, NDUFB6, NDUFB7, NDUFB8, NDUFB9, NDUFS3, NDUFS5, NDUFS6, NDUFS7, NDUFS8, NDUFV2, NDUFV3, NEK6, NEURL3, NEXN, NFKBIA, NHLRC3, NINJ1, NME1, NME2, NMI, NOP10, NPM1, NR1H3, NRP1, NRROS, NSA2, NT5C2, NT5C3A, NUB1, NUCKS1, NUCLEOLIN, NUMB, NUP62, NUPR1, NXF1, OAS1, OAS2, OAS3, OASL, OAZ1, OCIAD1, ODF2L, OGFR, OLA1, OLR1, OPTN, OSBPL1A, OSBPL8, OSTC, P2RY6, PABPC1, PABPC4, PALM2AKAP2, PAPOLA, PAQR8, PARK7, PARP10, PARP11, PARP12, PARP14, PARP4, PARP8, PARP9, PATL1, PCGF5, PCM1, PCYT1A, PDCD6, PDGFRL, PDLIM7, PECAM1, PELI1, PFDN2, PFDN5, PFKFB3, PFKP, PFN1, PGAP1, PGK1, PHACTR2, PHACTR4, PHB2, PHF11, PI4K2B, PIK3AP1, PILRA, PIM1, PIM3, PJA2, PKM, PLAAT4, PLAUR, PLCG2, PLEK, PLEKHO1, PLSCR1, PLXDC2, PML, PNISR, PNN, PNPT1, PNRC1, PNRC2, POLD4, POLDIP3, POLR2B, POLR2G, POLR2J, POLR2L, POMP, POR, POU2F2, PPA1, PPIA, PPIB, PPIP5K2, PPM1K, PPP1CB, PPP1R14B, PPP1R7, PPP2R2A, PPT1, PRCP, PRDX1, PRDX5, PRF1, PRKAR1A, PRKDC, PRPF8, PRR5, PSENEN, PSMA1, PSMA2, PSMA4, PSMB1, PSMB3, PSMB4, PSMB6, PSMB8, PSMC4, PSMD14, PSMD8, PTEN, PTGER2, PTK2B, PTP4A2, PTPA, PTPN12, PTPRA, PTPRC, PURB, PXK, PYGL, QKI, QPCT, QSOX1, RAB29, RAB8A, RAB8B, RABGAP1L, RAC2, RACK1, RALB, RANBP2, RAP1B, RAPGEF2, RASAL2, RASGRP1, RASSF4, RBBP4, RBBP6, RBCK1, RBM3, RBM43, RBMS1, RBPJ, RCBTB2, RCSD1, RDX, REL, RELA, RERE, REST, REX1BD, RGCC, RGL1, RHBDD2, RHOQ, RIC1, RIGI, RIN2, RIPK1, RIPK2, RNASE6, RNASEK, RNF114, RNF181, RNF19B, RNF213, RNF7, RNMT, RPL10, RPL10A, RPL11, RPL12, RPL13, RPL13A, RPL14, RPL15, RPL17, RPL18, RPL18A, RPL19, RPL21, RPL22, RPL22L1, RPL23, RPL23A, RPL24, RPL26, RPL27, RPL27A, RPL28, RPL29, RPL3, RPL30, RPL32, RPL34, RPL35, RPL35A, RPL36A, RPL37A, RPL39, RPL4, RPL41, RPL5, RPL6, RPL7, RPL7A, RPL8, RPL9, RPLP0, RPLP1, RPLP2, RPS10, RPS11, RPS12, RPS13, RPS14, RPS15, RPS15A, RPS16, RPS17, RPS18, RPS19, RPS19BP1, RPS2, RPS23, RPS24, RPS25, RPS27A, RPS27L, RPS28, RPS3, RPS3A, RPS4X, RPS4Y1, RPS5, RPS6, RPS6KA1, RPS6KA3, RPS7, RPS8, RPS9, RPSA, RRAGC, RRBP1, RSAD2, RSBN1L, RSL1D1, RSL24D1, RTCB, RTN3, RTP4, RTRAF, RUBCN, RUMY1, RUNX3, S100A10, S100A4, S100A6, SAMD4A, SAMD9, SAMD9L, SAMHD1, SAMSN1, SAT1, SCARB2, SCIN, SCLT1, SCO2, SCP2, SCPEP1, SDC2, SDC4, SDF2L1, SDHC, SEC11A, SEC61B, SEC61G, SEC62, SECTM1, SEL1L, SELENOO, SELENOT, SELL, SEMA4A, SEMA4D, SEMA6B, SEPHS2, SEPTIN11, SEPTIN7, SEPTIN9, SERF2, SERINC5, SERP1, SERPINB1, SERPINB9, SERPINE1, SERPING1, SET, SETX, SF3B1, SF3B5, SF3B6, SGK1, SH3BGRL, SH3BGRL3, SH3BP5, SH3GLB1, SHFL, SIDT2, SIGLEC1, SIGLEC10, SIGLEC14, SIRPA, SIVA1, SKAP2, SKIL, SKP1, SLAMF7, SLC11A1, SLC15A3, SLC15A4, SLC16A3, SLC16A6, SLC1A5, SLC20A1, SLC25A24, SLC25A28, SLC25A3, SLC25A40, SLC25A5, SLC25A6, SLC27A3, SLC2A3, SLC31A2, SLC38A5, SLC39A8, SLC3A2, SLC44A2, SLC4A7, SLC5A3, SLC7A11, SLFN5, SMAP2, SMARCA5, SMCHD1, SMCO4, SMCR8, SMDT1, SNAP23, SNF8, SNN, SNRPD1, SNRPD3, SNRPF, SNX2, SNX5, SNX6, SOCS1, SOCS3, SORL1, SORT1, SP100, SP110, SP140, SP140L, SPATS2L, SPCS1, SPCS2, SPCS3, SPPL2A, SPSB1, SPTLC2, SRD5A3, SRGAP2, SRGAP2B, SRGAP2C, SRP9, SRSF4, SRSF9, SSB, SSBP1, SSR2, SSR3, SSTR2, SSU72, ST13, ST3GAL5, STARD7, STAT1, STAT2, STAT5A, STAU1, STEAP4, STIMATE, STK4, STMP1, STOM, STX16, STX17, SUB1, SUCNR1, SUMO1, SUMO2, TAGAP, TAGLN2, TALDO1, TANK, TAP1, TAP2, TASL, TAX1BP1, TBCA, TBL1XR1, TBXAS1, TCN2, TDRD7, TENT4A, TENT5A, TFEC, TFRC, TGFBR1, TGFBR2, TGM1, TGM2, TGOLN2, THEMIS2, TIA1, TIFAB, TIMP1, TJP2, TLE4, TLE5, TLK2, TLR2, TLR4, TMA7, TMBIM1, TMBIM4, TMED10, TMED9, TMEM106A, TMEM123, TMEM140, TMEM14B, TMEM14C, TMEM160, TMEM167A, TMEM205, TMEM208, TMEM258, TMEM268, TMEM50A, TNFAIP3, TNFAIP6, TNFAIP8, TNFRSF1B, TNFSF10, TNFSF13, TNFSF13B, TNIP1, TNK2, TNKS2, TNRC6B, TNS3, TOMM22, TOMM6, TOP1, TOP2B, TOR1B, TOR3A, TPI1, TPT1, TRADD, TRAFD1, TRANK1, TRAPPC2L, TRIB1, TRIM13, TRIM14, TRIM21, TRIM22, TRIM25, TRIM26, TRIM34, TRIM38, TRIM5, TRIM56, TRPC4AP, TSLIG1, TSPO, TTC3, TUBA4A, TUBB, TUBB2A, TWF2, TXNDC17, TXNL1, TXNRD1, TYMP, UBA52, UBA7, UBE2F, UBE2J1, UBE2L6, UBE2S, UBE2Z, UBXN4, UCP2, UFC1, UHMK1, UNC93B1, UPP1, UQCR10, UQCRB, UQCRH, USP12, USP15, USP18, USP25, UTRN, VAMP5, VAMP8, VAPA, VASH1, VASP, VDAC2, VDAC3, VMP1, VPS35, WASHC2A, WASHC4, WDFY1, WIPF1, WSB1, XAF1, XBP1, XPO6, XRCC5, XRN1, YBX1, YEATS2, YWHAE, YWHAG, ZBED1, ZBED11, ZBP1, ZC3HAV1, ZCCHC2, ZFP36, ZFP36L1, ZFP36L2, ZFYVE16, ZMIZ1, ZMYND8, ZNF106, ZNF107, ZNFX1, ZNG1B, ZNHIT1, ZNRF2, ZYX
